Gene lists read by software from the paper's tables and supplementary files (Rummagene). Names were converted to human gene symbols, whatever the organism studied; row order is not kept.

Genes (28): ABCC1, ABCC4, AURKB, AXIN1, CDK9, CREBBP, DOT1L, EGFR, FH, FLT3, FOXA1, GLI2, HGF, IRS2, KEAP1, KMT2B, LZTR1, MUTYH, NKX2-1, NOTCH4, NSD1, PARP4, PRF1, RBM10, SLC16A7, SMARCA1, SOX9, TERT
Column: fimmu-12-740790.nxml--Unnamed_3
Caption: tumor mutation burden (TMB) was 3 Muts/Mb. The gene mutation results are summarized in **Table 1**  Summary of genetic test resultsGENESABCC1ABCC4AURKBAXIN1CDK9CREBBPDOT1LEGFRFHFLT3FOXA1GLI2HGFIRS2KEAP1KMT2BLZTR1MUTYHNKX2-1NOTCH4NSD1PARP4PRF1RBM10SLC16A7SMARCA1SOX9TERTMSITMB

Paper: PMC8559549
